Paper: PMC7973276
Source: Rummagene, which extracts columns of genes from supplementary tables. Genes are given as human symbols even where the study used another organism, and not in the table's order.

Column: fonc-11-622182.nxml--Analyte
Caption: along with accuracy, positive predictive value (PPV), negative predictive value (NPV), sensitivity, and specificity (**Table 2**)  Analyte table displaying cell type percentages and TPM values for all genes analyzed in the ImmunoPrism assayMultidimensional biomarkerTreg cellsCD8+ T cellsM2 macrophagesCD4+ T cellsM1 macrophagesCD14+ monocytesCD19+ B cellsCD56+ NK cellsTotal immuneCTLA4PD-1ICOSPD-L1TIM-3OX40BTLACD47ARG1IDO1LAG3PDCD1LG2LGALS9CD96CD48CD244CD40LGCD28CD27TNFRSF18CD70PVRL2TNFRSF25TNFSF4TMIGD2CD80CD40TNFSF18HHLA2ICOSLGTNFSF15CD276
Genes (31): CD96 ARG1 CD47 TNFRSF4 BTLA CD28 CD40 CD27 TBXT TNFSF4 CD276 CD244 TNFRSF18 HHLA2 TNFRSF25 CD40LG CTLA4 CD48 CD274 TNFSF15 CD80 TNFSF18 ICOSLG PDCD1LG2 NECTIN2 TMIGD2 CD70 LGALS9 IDO1 ICOS LAG3
